Paper: PMC11802906
Source: Rummagene, which extracts columns of genes from supplementary tables. Genes are given as human symbols even where the study used another organism, and not in the table's order.

Column: 41467_2024_55415_MOESM1_ESM.pdf-3-PASKCOL13A1
Genes (23): ACE, ADAMTS10, AK4, APLNR, APOLD1, AQP1, CA4, CXCR4, HMGB2, KDR, KLF4, LCN1, MAMSTR, MATK, MTERF4, PI16, PLAU, PLVAP, SELE, SEMA3G, SESN2, TCF15, ZFP36

Column: 41467_2024_55415_MOESM1_ESM.pdf-64-Unnamed_4
Genes (8): ACKR3, CXCL12, CXCR4, KDR, LIF, LIFR, VEGFA, VEGFB

Column: 41467_2024_55415_MOESM4_ESM.xlsx-Supplementary_Data_1b-Supplementary_Data_1b_soupX-derived_list_of_possible_contaminant_ambient_RNA_genes
Genes (19): B2M, CELA3A, CLPS, CTRB1, CTRB2, HSPA1A, INS, MT-ATP6, MT-CO1, MT-CO2, MT-CO3, MT-CYB, MT-ND1, MT-ND3, MT-ND4, PRSS1, PRSS2, REG1A, TTR
